Paper: PMC13801765
Gene lists read by software from the paper's tables and supplementary files (Rummagene). Names were converted to human gene symbols, whatever the organism studied; row order is not kept.

Column: v1.xml-Table_1-Molecular_Marker
Genes (9): AKT1, CD274, KLF4, NF2, PBRM1, PIK3CA, SMO, TRAF7, YAP1

Column: v1.xml-Table_1-Gene_Protein
Genes (7): AKT1, CD274, KLF4, SMO, TERT, TRAF7, YAP1
